Source: Rummagene, which extracts columns of genes from supplementary tables. Genes are given as human symbols even where the study used another organism, and not in the table's order.

Genes (8): ALKBH5, FTO, METTL14, METTL3, RBM15, WTAP, YTHDC1, YTHDF2
Column: 40364_2022_Article_410.nxml--Regulator
Caption: participate in almost every crucial process, and some underlying mechanisms have been illuminated (Table **1**)  The target genes, biological functions and mechanisms of RNA m6A methyltransferases, demethylases, and binding proteins in hematopoietic malignanciesMETTL3METTL14WTAPFTOALKBH5YTHDF2YTHDC1IGF2BP1IGF2B3RBM15

Paper: PMC9396796
